Paper: PMC7497047
Gene lists read by software from the paper's tables and supplementary files (Rummagene). Names were converted to human gene symbols, whatever the organism studied; row order is not kept.

Column: CGE-98-282-s002.xlsx-17D0555_final_Kopie-geneList
Caption: Table S3  Click here for additional data file
Genes (88): ANKRD34B KCNK16 FRAS1 TNK2 NAV1 ST8SIA6 SLC16A13 RTN2 TTC27 HLA-DOB ARHGEF28 ARHGAP21 DPCD KRT77 DCAF4 RAP1GAP PUM3 ZNF106 DNAH7 TTLL11 HRG PSME4 TUT1 PLPBP COL1A1 TP53RK BRSK1 OTOA CACNA1S DIAPH1 CAPN1 SCAF1 URB1 COL19A1 WDR83 CDH22 SELENOV NCOR2 INSL3 SMG1 CCDC9B ACSBG1 MYO18A SLC36A2 PRODH2 STAM2 LTBP2 RIBC2 VIT UNC5C TGM3 CNOT12 SBNO1 PYHIN1 BRD2 DNAJC13 MBLAC1 RIPK1 HCN3 TATDN3 CCSER2 RTTN CDK18 ZAN CHIC1 TTC19 ADAM20 DOCK3 UVSSA COXFA4L2 NOD2 HPS5 SPTBN2 KRT38 CMYA5 GPATCH8 MYO1E DNAH1 DNAAF9 NRAP BMS1 BIN2 DUSP5 ITPRID2 ABCC1 FNIP2 PCNT PASK
